Paper: PMC5222497
Source: Rummagene, which extracts columns of genes from supplementary tables. Genes are given as human symbols even where the study used another organism, and not in the table's order.

Column: pone.0169665.s007.xlsx-Sheet1-S5_Table_Data_of_significantly_changed_kinases
Caption: Data of significantly changed kinases.(XLSX)  Click here for additional data file
Genes (30): AKT1, ALK, BCR, CAMK4, CDK1, CDK2, CDK5, CDK7, CHEK2, CSF1R, EGFR, IKBKB, INSR, JAK2, KDR, LCK, LYN, MAP2K1, MAP2K4, MAP3K5, MET, PAK1, PAK2, PKD1, PKD2, PTK2, RAF1, RET, RPS6KA5, SRC
